Source: Rummagene, which extracts columns of genes from supplementary tables. Genes are given as human symbols even where the study used another organism, and not in the table's order.

Genes (21): ACP5, AGA, ALAD, ALDH4A1, ALDOA, BCKDHA, CYP51A1, FBP1, GALNT6, GART, GATM, IARS1, IL4I1, NDUFV2, ODC1, PRDX6, TARS1, TARS2, TST, YARS1, YARS2
Column: 12864_2017_Article_3547.nxml--Gene_Symbol
Caption: We found 6**1**  Results of locality analysis of genes with changing transcript levels over timeScoreALDH4A1ODC1GALNT6TARS2BCKDHAALDOATARSYARS2CYP51A1ALADIL4I1FBP1GATMYARSGARTPRDX6AGATSTACP5IARSNDUFV2

Paper: PMC5312537
